Paper: PMC12611787 (part 14 of 14)
Source: Rummagene, which extracts columns of genes from supplementary tables. Genes are given as human symbols even where the study used another organism, and not in the table's order.

Column: 41587_2024_2512_MOESM6_ESM.xlsx-B4_nucleus-external_gene_name
Genes (1719): AAAS, AAGAB, AARSD1, ABCB8, ABCG2, ABHD14B, ABHD5, ABI1, ABTB2, ACAD11, ACADVL, ACBD5, ACHE, ACOT13, ACOT7, ACP3, ACR, ACRBP, ACSL5, ACSL6, ACSS2, ACTL7A, ACTRT3, ADAM10, ADAP1, ADD2, ADH5, ADI1, ADIG, ADK, ADRM1, AFAP1L1, AFMID, AGBL5, AGGF1, AGL, AGPAT3, AGPAT5, AGPS, AGTPBP1, AIF1, AIFM1, AIMP2, AIPL1, AK7, AKAP3, AKAP4, AKAP6, AKAP7, AKIP1, AKIRIN1, AKIRIN2, AKR1B1, ALAD, ALAS1, ALB, ALDH1A1, ALDH1B1, ALDH3A2, ALDH7A1, ALDOB, ALG2, ALKBH4, ALKBH6, ALOX5, ALOX5AP, ALPK2, ALPK3, ALS2, AMDHD2, AMER1, AMFR, AMIGO2, AMOTL1, ANAPC11, ANAPC13, ANAPC15, ANAPC16, ANAPC2, ANAPC4, ANAPC5, ANAPC7, ANK1, ANKRD11, ANKRD12, ANKRD2, ANKRD23, ANKRD28, ANKRD37, ANKRD55, ANKS1A, ANKS1B, ANO2, ANO7, ANXA5, AP1AR, AP3B2, AP5S1, APAF1, APBA1, APBA3, APBB2, APCS, APEH, APEX2, APLP2, APOA1, APOE, APPBP2, APPL1, APPL2, APRT, AQP1, AREL1, ARG1, ARHGAP17, ARHGAP22, ARHGAP28, ARHGAP39, ARHGEF10, ARHGEF7, ARK2C, ARK2N, ARL2, ARL3, ARL4A, ARL4D, ARL6IP4, ARMC12, ARVCF, ASB10, ASL, ASPA, ASPH, ASPM, ASPSCR1, ASRGL1, ASS1, ATAD5, ATE1, ATG16L2, ATOSB, ATPAF2, ATRAID, ATRIP, AURKAIP1, AURKC, AZIN2, B9D2, BAALC, BAG1, BAG5, BAIAP2L1, BBS4, BBS7, BCAS1, BCAS3, BCAT2, BCCIP, BCDIN3D, BCHE, BCL2L10, BCL2L12, BCL2L15, BCL7A, BDH1, BECN1, BEX4, BIRC7, BIVM, BKGD, BLMH, BLOC1S2, BLTP1, BMP2K, BNIP1, BNIP2, BNIP3L, BNIPL, BOK, BRAT1, BRMS1L, BRSK1, BTBD10, BTBD7, BTBD8, BTD, BUB1, BUB1B, C12orf71, C16orf46, C16orf78, C19orf33, C19orf47, C19orf53, C1orf174, C2CD2, C2CD4B, CABLES1, CABYR, CALB1, CALB2, CALCA, CALCOCO2, CAMK1, CAMK2N2, CAND2, CAPN10, CAPN2, CAPN7, CAPZA3, CASP12, CASP14, CASP2, CASP6, CASR, CAST, CATIP, CAV2, CBR1, CBR3, CBS, CBY1, CCDC106, CCDC110, CCDC174, CCDC181, CCDC51, CCDC85B, CCDC86, CCDC89, CCDC91, CCHCR1, CCIN, CCNB1IP1, CCNDBP1, CCNF, CCNG1, CCNH, CCNJ, CCNJL, CCNK, CCNL2, CCNO, CCS, CD44, CD79B, CDC14A, CDC14C, CDC16, CDC20, CDC23, CDC25A, CDC25C, CDC26, CDC27, CDC7, CDCA4, CDCA5, CDCA7, CDCA8, CDK10, CDK14, CDK20, CDK5R1, CDKL1, CDKL2, CDKL3, CDKL5, CDKN1C, CDT1, CELSR1, CEMIP, CENPU, CEP164, CEP170, CEP20, CEP290, CEP350, CEP43, CEP57, CEP70, CEPT1, CERKL, CERT1, CFAP20DC, CFAP263, CFAP68, CFH, CFI, CFL2, CGRRF1, CHCHD1, CHEK2, CHFR, CHID1, CHP2, CHRNA4, CHTF18, CHTF8, CHURC1, CIAPIN1, CIART, CIDEA, CIDEC, CIMAP3, CIMIP2A, CIMIP2C, CINP, CIPC, CLASRP, CLCC1, CLDN19, CLEC3B, CLGN, CLIC3, CLIC4, CLINT1, CLK1, CLK2, CLK3, CLK4, CLN3, CLN6, CLNS1A, CLP1, CLSPN, CLSTN1, CMIP, CMPK1, CMPK2, CMTM2, CMTM3, CMTR1, CMTR2, CNEP1R1, CNOT10, CNOT11, CNOT12, COASY, COG3, COLEC10, COMMD5, COPE, COPS3, COPS4, COPS6, COPS7A, COPS7B, COPS8, COQ7, COTL1, COXFA4L3, CPD, CPS1, CPTP, CRABP2, CRACR2A, CRADD, CRBN, CRCP, CRHBP, CRIPTO, CRISP1, CRYAA, CRYBA1, CRYGB, CRYGC, CRYGD, CSNK2A2IP, CSPP1, CST3, CSTA, CSTPP1, CTC1, CTDNEP1, CTDP1, CTDSP1, CTDSP2, CTDSPL, CTDSPL2, CTNND2, CTSA, CTSB, CTSG, CUEDC2, CUL3, CUL4A, CUL5, CUL7, CUTC, CWC27, CXADR, CXorf49B, CYB5R2, CYTIP, DAB2, DACT1, DAG1, DARS2, DAZAP2, DBF4, DBI, DCAF17, DCAF8, DCK, DCLK3, DCLRE1B, DCP1B, DCUN1D4, DCXR, DDI2, DDIAS, DEDD, DEDD2, DEF6, DENND2B, DENND4B, DEPDC1, DEPDC5, DESI1, DET1, DFFA, DGUOK, DHCR7, DHRS4, DIP2A, DIP2B, DISC1, DLC1, DLGAP5, DLST, DMD, DMP1, DMPK, DNAAF1, DNAAF11, DNAJB11, DNAJB2, DNAJB4, DNAJB5, DNAJB6, DNAJB8, DNAJB9, DNAJC27, DNAJC7, DNASE1, DNASE1L3, DNPEP, DNPH1, DNTT, DOCK1, DOK1, DONSON, DPH1, DPH3, DPM1, DPP3, DPP8, DPPA4, DPY19L2, DSCC1, DTL, DTNBP1, DUSP14, DUSP18, DUSP21, DUSP22, DUSP23, DUSP26, DXO, DYNLL1, DYNLL2, DYNLT3, DYNLT4, DYRK2, DYRK3, EAF1, EAPP, ECI2, ECT2, EDRF1, EEF1E1, EEPD1, EFCAB6, EFNB1, EHHADH, EI24, EID3, ELL, ELL2, ELL3, ELP5, EMC2, EME1, ENG, ENOPH1, ENTPD7, EPHA6, EPM2A, EPM2AIP1, EPN1, EPN2, EPN3, EQTN, ERCC8, ERRFI1, ESD, ESPL1, ETHE1, EVC2, EVI5, EXO5, F8A3, FABP4, FABP7, FADS1, FAHD1, FAM107A, FAM110C, FAM111A, FAM120B, FAM162A, FAM169A, FAM209B, FAM220A, FAM3B, FAM50B, FAM53A, FAM76B, FANCB, FANCC, FANCE, FANCF, FANCI, FASTK, FAT1, FAT2, FBXL14, FBXL3, FBXL4, FBXO22, FBXO3, FBXO38, FBXO43, FBXO6, FBXO7, FBXO8, FCF1, FDPS, FEM1B, FERMT2, FGD2, FHIT, FIBP, FIGN, FIGNL1, FILIP1L, FKBP4, FKBP6, FKTN, FLII, FLT3, FMN1, FMN2, FMO5, FNDC8, FNIP2, FRA10AC1, FRK, FSBP, FSD1, FSTL3, FTH1, FTMT, FTO, FUNDC2, FYRD1, FZR1, G6PD, GAB3, GABRB1, GADD45GIP1, GAPDHS, GARIN2, GARIN3, GARIN4, GARRE1, GBP2, GBP4, GCH1, GCHFR, GCK, GCKR, GDAP1, GEM, GEMIN6, GEMIN7, GEMIN8, GET3, GGA1, GGH, GGN, GGNBP2, GHDC, GHRHR, GID8, GIMAP8, GINS1, GINS2, GINS3, GINS4, GIT2, GLCCI1, GLE1, GLRX, GLRX2, GLRX5, GLUL, GMNC, GNL1, GNPDA2, GNPTAB, GOLGA3, GOLGA4, GOLIM4, GORAB, GOT1, GPC6, GPRASP1, GPRASP2, GPRASP3, GPRC5B, GPRIN1, GPRIN3, GPSM2, GPX1, GRAP2, GRIK4, GRK5, GSTM3, GSTO1, GSTT2, GTF2H5, GTPBP10, GTPBP3, GZMA, H2AP, HACE1, HADH, HAMP, HARBI1, HAUS2, HAUS7, HAX1, HCFC1R1, HECTD2, HECTD3, HECW1, HECW2, HEMGN, HERC2, HERC4, HERC6, HEXD, HINT3, HIPK1, HIPK3, HMBS, HMGCS1, HNMT, HORMAD1, HORMAD2, HPN, HPSE, HSD11B1, HSD17B1, HSPA4, HSPA4L, HSPB2, HSPB3, HSPB6, HSPB7, HSPB8, HSPB9, HTRA2, HTT, HUS1, HUS1B, HYLS1, HYPK, ICA1L, IDE, IDH3B, IDH3G, IER3, IER5L, IFI35, IFITM3, IFRD1, IFRD2, IFT38, IGFALS, IGFBP3, IGFN1, IKBKE, IL16, IL33, ILK, INCA1, INF2, INIP, INTS1, INTS2, INTS5, INTS8, INVS, IPO11, IPO13, IPO8, IPO9, IQCB1, IQSEC1, IQSEC2, IQSEC3, IRAG2, IRAK1BP1, ISOC2, ITFG2, ITGB1BP1, IZUMO4, KANSL1L, KASH5, KATNA1, KATNB1, KATNBL1, KATNIP, KAZN, KCNH2, KCNJ11, KCTD10, KCTD13, KHK, KIAA0513, KIAA1143, KIF18A, KIF18B, KIF23, KIF2B, KIF2C, KIF4A, KIF6, KIFAP3, KLHDC10, KLHDC2, KLHL20, KLHL7, KLK1, KLK6, KPNA1, KPNA3, KPNA6, KPNA7, KRT1, KRT13, KRT14, KRT15, KRT16, KRT18, KRT4, KRT5, KRT7, KRT73, LAGE3, LANCL1, LANCL2, LAP3, LBH, LDHAL6B, LDHC, LEMD2, LENG1, LGALS12, LHPP, LIG1, LIG4, LIMK1, LIMK2, LIN52, LIN9, LONP2, LOX, LPP, LRCH4, LRGUK, LRIF1, LRRC10, LRRC41, LRRC56, LRRCC1, LTA4H, LTC4S, LYRM4, LYZL4, MAB21L1, MAB21L2, MAD2L1, MAD2L1BP, MAEA, MAF1, MAGED2, MAGOHB, MAN1A2, MAP1S, MAP2, MAPK15, MAPK4, MAPK6, MAPKAP1, MARVELD1, MASTL, MAT2B, MBD3L1, MBP, MC1R, MC4R, MCC, MCM10, MCM3AP, MCM8, MCM9, MCMBP, MDFIC, MECR, MEGF8, MEI4, MEIG1, MEMO1, METTL21C, METTL22, MFSD8, MGME1, MGRN1, MGST1, MGST2, MGST3, MICAL2, MICAL3, MID1IP1, MIDN, MIPOL1, MLF1, MLF2, MMP2, MMS22L, MND1, MNS1, MOAP1, MOB2, MOCS2, MON2, MORN3, MOSPD1, MPC2, MPLKIP, MPO, MPP4, MPV17, MRO, MRPL28, MRPL40, MRPS14, MRPS18B, MRPS26, MSRA, MSRB1, MTAP, MTCH2, MTRR, MTUS1, MUS81, MUSTN1, MUTYH, MVB12A, MVB12B, MVP, MYCBP2, MYCT1, MYG1, MYO10, MYO16, MYO1C, MYO6, MYOZ1, MYPN, NAA11, NAA20, NAA38, NACAD, NAE1, NAMPT, NARF, NAV2, NAV3, NCAPG2, NCAPH, NCAPH2, NCF2, NCKIPSD, NDEL1, NDRG1, NDUFA13, NDUFAF3, NDUFAF6, NDUFB4, NDUFB5, NDUFS2, NECAB1, NEDD8, NEDD9, NEIL1, NEK1, NEK11, NEK4, NEK7, NELFA, NELFB, NELL1, NET1, NFATC2IP, NFS1, NFU1, NGLY1, NHEJ1, NHERF2, NHLRC1, NICN1, NIPSNAP3A, NIT1, NLE1, NLRP5, NLRP6, NMNAT1, NMRAL1, NOL3, NOL4, NOL4L, NOS1AP, NOSTRIN, NPC1, NPEPL1, NPEPPS, NPLOC4, NPTXR, NQO2, NR2C2AP, NRAP, NRBF2, NREP, NRIP2, NRM, NSMCE4A, NSMF, NT5C, NTAN1, NTAQ1, NTHL1, NUAK1, NUB1, NUBP2, NUDCD1, NUDT12, NUDT6, NUGGC, NUP107, NUP133, NUP188, NUP214, NUP35, NUP37, NUP43, NUP62, NUTM1, NXN, NXNL1, NXT1, NXT2, OAZ2, OAZ3, OCM2, ODAD2, ODAM, ODF1, OGFOD1, OGFR, OGG1, OIT3, OLR1, OMP, OR10A2, OR10A3, OR10A4, OR10A5, OR10G3, OR13J1, OR14K1, OR1F1, OR1Q1, OR2B2, OR2C1, OR2D2, OR2M5, OR3A3, OR4D6, OR4K1, OR4K14, OR4K15, OR4K2, OR51I1, OR51Q1, OR5AU1, OR5C1, OR5F1, OR5I1, OR5M9, OR6F1, OR7G1, OR7G2, OR7G3, OR8J3, OR8K1, OR9K2, ORC4, ORC5, ORC6, OSBP, OSBPL1A, OSBPL3, OSBPL6, OSBPL8, OSGEP, OSTM1, OTUB1, OTUB2, OVCA2, OXR1, P4HA2, PACRG, PAFAH1B2, PALB2, PALLD, PALM, PANK1, PARPBP, PARVA, PASK, PCBD2, PCDHA2, PCIF1, PCLO, PCM1, PDC, PDCD5, PDCD7, PDE4DIP, PDIK1L, PDLIM7, PDS5A, PDXK, PDZD2, PDZD7, PEDS1-UBE2V1, PEF1, PERM1, PEX19, PEX3, PFDN2, PFDN4, PFDN6, PGAM1, PGAM2, PGAP2, PGBDF, PGD, PGK2, PGRMC1, PHACTR1, PHACTR3, PHLDA1, PID1, PIK3R4, PIN4, PIP, PISD, PITHD1, PITPNC1, PJA1, PKIA, PKMYT1, PKP3, PLAC8, PLD4, PLEKHA1, PLEKHA2, PLEKHF1, PLEKHO1, PLIN2, PLK5, PLXNA1, PM20D2, PMCH, PNCK, PNKD, PNMA1, PNMA2, PNMA3, PNP, PNPLA7, PNRC2, POLA2, POLB, POLD2, POLD3, POLDIP2, POLE2, POLG2, POLI, POLM, POLN, POLR1D, POLR1G, POLR2F, POLR2L, POLR2M, POLR3A, POLR3C, POLR3D, POLR3E, POLR3F, POLR3G, POLR3GL, POM121, POMP, PON2, PPIH, PPIL2, PPIL3, PPL, PPM1D, PPM1E, PPM1G, PPM1J, PPM1M, PPP1R13B, PPP1R26, PPP1R7, PPP4R2, PPP6R3, PPT1, PRDX5, PRELID1, PREP, PRIMPOL, PRKAR1A, PRKX, PRM3, PRPF18, PRPF39, PRPF40B, PRR15, PRSS23, PRSS37, PRX, PSKH1, PSMA1, PSMA3, PSMA4, PSMA7, PSMA8, PSMB1, PSMB10, PSMB11, PSMB2, PSMB6, PSMB8, PSMB9, PSMC1, PSMC3, PSMC4, PSMC6, PSMD11, PSMD14, PSMD8, PSME3, PSME3IP1, PSMG1, PSMG2, PSRC1, PTGDS, PTGES, PTGES2, PTGS1, PTH1R, PTHLH, PTK6, PTOV1, PTPMT1, PTPN13, PTPN18, PTPN2, PTPN20, PTPN22, PTPRE, PVALB, PXK, PXT1, QTRT1, R3HDM4, RAB11FIP2, RAB11FIP3, RAB3IP, RABEP2, RABL6, RACGAP1, RAD1, RAD17, RAD21L1, RAD23A, RAD23B, RAD9A, RAD9B, RALGAPA1, RANBP17, RANBP3, RANBP6, RANBP9, RANGRF, RASD1, RASL10A, RASL11A, RASSF2, RB1CC1, RBM48, RCHY1, RCN2, RDH14, REEP6, RERG, RETN, RETSAT, REV1, REXO1, RFWD3, RGN, RGS10, RGS12, RGS13, RGS17, RGS20, RGS22, RGS3, RGS7, RGS7BP, RGS9, RHBDD2, RHOB, RHOC, RHPN2, RIBC2, RIMBP3, RIOK1, RIPPLY1, RIPPLY2, RIPPLY3, RIT2, RITA1, RMDN3, RNASEH2C, RNF111, RNF126, RNF130, RNF146, RNF151, RNF169, RNF180, RNF187, RNF216, RNF34, RNF38, RNF43, RNF7, RNGTT, ROGDI, ROPN1, RP9, RPAIN, RPAP1, RPAP2, RPRD1A, RRM1, RRM2, RRM2B, RSBN1, RSPH1, RSPH4A, RSPO1, RSRC1, RUFY1, RUFY2, RUSC1, RYK, S100A1, S100A13, S100A16, S100A3, S100A4, S100A5, S100A6, S100B, S100PBP, SAC3D1, SACK1G, SAMD11, SAMSN1, SAPCD2, SASH3, SAXO6, SCAMP2, SCCPDH, SCGB1A1, SCNM1, SCO2, SCRN1, SDR39U1, SDR9C7, SEC13, SEC14L2, SEH1L, SELP, SEPHS1, SERAC1, SERGEF, SERPINB10, SERPINB3, SERPINB9, SERTAD3, SERTAD4, SESN1, SESN2, SESN3, SH2B1, SH2D3C, SH3BGRL2, SH3BGRL3, SH3BP4, SH3D19, SH3PXD2B, SHISA5, SHQ1, SIGMAR1, SIK2, SIVA1, SKAP2, SKIC3, SKIDA1, SLAIN2, SLC10A2, SLC11A2, SLC16A3, SLC25A19, SLC25A22, SLC25A42, SLC29A2, SLC2A9, SLC30A1, SLC30A5, SLC50A1, SLC5A5, SLC67A1, SLC7A5, SLC7A6OS, SLFN5, SLX1A, SLX4, SMAGP, SMAP2, SMCR8, SMOX, SMPX, SMTN, SMTNL1, SMUG1, SNAP23, SNAPIN, SNCAIP, SNCB, SNF8, SNRK, SNRNP25, SNRNP27, SNRNP40, SNRNP48, SNTG1, SNX10, SNX15, SNX20, SNX27, SNX6, SOD3, SORBS1, SORBS3, SORT1, SPAG1, SPAG16, SPAG17, SPAG8, SPARC, SPATA13, SPATA2, SPATA22, SPATA24, SPATA3, SPATA33, SPDL1, SPDYA, SPECC1, SPEG, SPG11, SPG21, SPIDR, SPMAP2, SPMIP6, SPMIP9, SPOPL, SPR, SPRN, SPRYD4, SPTBN4, SRGAP2, SSBP2, SSBP3, SSH1, SSH3, SSNA1, SSX2IP, STAMBP, STC1, STK17B, STK24, STK35, STK38, STK39, STK40, STON2, STOX1, STPG1, STRA8, STRIP1, STUB1, STX5, STXBP4, SUGT1, SUN2, SUN3, SUN5, SVIL, SWI5, SWSAP1, SYAP1, SYCE1, SYCE1L, SYCE2, SYCE3, SYCP2, SYMPK, SYN1, SYNE1, SYNE3, SYNE4, SYNPO2L, SYTL2, SYTL4, SYVN1, TACC2, TACSTD2, TAGLN3, TALDO1, TAMALIN, TATDN1, TATDN3, TAX1BP3, TBATA, TBC1D20, TBC1D4, TBCB, TC2N, TCEAL3, TCEAL8, TDP1, TDRP, TECR, TEKT1, TEKT2, TEKT3, TEKT4, TEKT5, TENM1, TENM2, TENM4, TESC, TESK2, TESPA1, TEX11, TEX12, TEX15, TEX35, TFPI2, TGS1, TH, THEMIS, THEMIS2, THNSL1, THRSP, TIMM13, TIMM50, TIMMDC1, TIMP3, TIPIN, TJAP1, TJP3, TKTL1, TMC6, TMC8, TMCO2, TMCO6, TMEM109, TMEM161A, TMEM176B, TMEM18, TMEM190, TMEM201, TMEM38A, TMEM43, TMEM44, TMEM53, TMEM89, TMEM8B, TMEM97, TMOD1, TMUB1, TMX1, TNFAIP1, TNIK, TNIP1, TNK2, TNMD, TNNI2, TNP1, TNP2, TOLLIP, TOMM34, TOP1MT, TOP2B, TOR1A, TOR1AIP2, TOR1B, TP53INP1, TP53INP2, TP53TG5, TPP2, TPRKB, TRAF4, TRAK1, TRAK2, TREX1, TREX2, TRH, TRIM45, TRIM63, TRIM7, TRIT1, TRMT5, TRMT6, TRMT61A, TRNP1, TRO, TRPC7, TSGA10, TSPO, TSSK2, TTBK2, TTC21B, TTC5, TTN, TUBA1A, TUBA3C, TUBB2A, TUBB2B, TUBB3, TUBB4A, TUBB6, TUBD1, TUBGCP5, TXLNG, TXN2, TXNDC2, TXNDC9, TXNIP, TXNL4A, TXNL4B, TXNRD1, TXNRD3, TYR, TYRO3, TYW1, UACA, UBA3, UBA5, UBASH3A, UBASH3B, UBD, UBE2D3, UBE2O, UBE2S, UBE2T, UBE2V2, UBE2W, UBE2Z, UBE3B, UBE3C, UBE4B, UBIAD1, UBLCP1, UBN2, UBOX5, UBQLN1, UBQLN2, UBQLN4, UBXN1, UBXN2B, UBXN4, UBXN6, UBXN7, UCHL1, UCHL3, UCKL1, UFM1, UFSP2, UGDH, UNC45A, UPRT, UQCC2, URGCP, USP1, USP11, USP15, USP18, USP19, USP2, USP25, USP26, USP28, USP31, USP37, USP39, USP4, USP44, USP47, USP48, USP8, USPL1, UTRN, UVSSA, VBP1, VEZT, VGLL4, VLDLR, VPS25, VPS36, VPS37A, VRK3, WARS1, WBP1, WBP4, WDFY1, WDFY3, WDR12, WDR13, WDR18, WDR26, WDR27, WDR4, WDR48, WDR55, WDR6, WDR62, WDTC1, WEE1, WEE2, WHR1, WIPI2, WTAP, WWC2, WWP1, XAF1, XPO4, XPO6, XPO7, XRCC4, XRRA1, YPEL1, YPEL2, YPEL3, YPEL4, ZBP1, ZFTRAF1, ZMPSTE24, ZPBP, ZPBP2
